Paper: PMC10630452
Gene lists read by software from the paper's tables and supplementary files (Rummagene). Names were converted to human gene symbols, whatever the organism studied; row order is not kept.

Column: 41392_2023_1666_MOESM2_ESM.xlsx-Data_file_S1-Data_file_S1_Positive_enriched_genes_in_CRISPR_Cas9_screening
Caption: Dataset 1
Genes (1514): A2ML1, AARS1, AATF, ABCA10, ABCB7, ABCC11, ABCC2, ABI3BP, ABT1, ACAD10, ACOT7, ACTR8, ACVR2B, ADAMTS3, ADAMTSL5, ADGRL2, ADH1C, ADH4, ADH7, ADRM1, AFG2B, AGL, AGPAT2, AGPS, AGTRAP, AIRIM, AJUBA, AK2, AKAP8L, AKIRIN2, ALDOA, ALG13, ALG2, AMY1C, ANKRD49, ANKRD62, ANLN, ANP32A, AOX1, AP2B1, AP3D1, APCDD1L, APLP2, APOBEC3D, APPL2, AQP6, ARCN1, ARF1, ARF5, ARFGAP3, ARHGAP11B, ARHGAP21, ARHGAP33, ARHGEF16, ARHGEF35, ARHGEF37, ARIH1, ARMCX4, ARNT2, ARPC3, ARPC5L, ARSJ, ASB14, ASIC3, ASPM, ATF6, ATG10, ATG101, ATG9A, ATL2, ATP10A, ATP10D, ATP11A, ATP2B3, ATP5F1A, ATP5F1B, ATP5ME, ATP5MG, ATP6V0C, ATP6V1B2, ATP6V1D, ATP6V1E1, ATP6V1E2, ATRIP, ATRX, AUNIP, AUP1, AUTS2, AVEN, B3GNT9, BACC1, BACH1, BAMBI, BANP, BARD1, BAZ2A, BBC3, BBOF1, BBS2, BBX, BCKDHA, BHMT2, BICRA, BIK, BIRC3, BIRC5, BIVM, BLTP2, BMAL2, BMP7, BNIP2, BNIPL, BOP1, BORA, BPI, BPTF, BRAF, BRIP1, BRIX1, BROX, BTBD7, BUB1B, BUB3, C12orf60, C16orf96, C17orf75, C18orf21, C19orf25, C19orf73, C1orf94, C20orf202, C2CD4B, C3orf38, C6orf136, C6orf141, CACNA1B, CACNA2D3, CALML3, CALU, CAMK2A, CAMSAP3, CAMTA2, CAND1, CAPN12, CASP9, CASTOR2, CATSPERD, CATSPERG, CBLN3, CBX7, CBX8, CC2D2B, CCAR1, CCAR2, CCDC12, CCDC136, CCDC146, CCDC170, CCDC183, CCDC28B, CCDC47, CCDC59, CCHCR1, CCL3L3, CCM2, CCNC, CCND1, CCNF, CCNH, CCNO, CCT4, CCZ1B, CD163L1, CD19, CD22, CD300LF, CD3D, CD3G, CD68, CD86, CDC123, CDC23, CDC25B, CDC27, CDC37, CDH12, CDHR1, CDK1, CDK18, CDK5, CDK7, CDKL4, CEACAM6, CEBPG, CEBPZ, CELSR2, CENATAC, CENPA, CENPK, CENPO, CENPP, CEP152, CEP295NL, CEP41, CEP63, CEP85L, CFAP251, CFAP298, CFAP77, CFAP96, CFC1B, CFDP1, CFHR2, CGB8, CHAMP1, CHCHD1, CHD6, CHD8, CHMP1B, CHMP6, CHPF2, CHRNB2, CHURC1-FNTB, CIAO1, CIAO2B, CIAO3, CIBAR2, CINP, CKAP2, CKM, CLASP2, CLASRP, CLDN25, CLDN6, CLEC1B, CLEC4A, CLGN, CLK3, CLRN3, CLTB, CLTC, CLYBL, CMTM2, CMTM8, CMTR1, CNBD2, CNEP1R1, CNOT4, CNTN2, COA1, COA5, COL17A1, COL27A1, COL4A3, COMMD4, COPRS, COPS8, COX11, COX15, CPN2, CPNE9, CPSF1, CPSF2, CPSF4, CPXM1, CRABP2, CRACD, CRACR2B, CREB5, CRIPT, CRK, CRKL, CRLS1, CRPPA, CRY1, CSNK2A3, CST1, CSTF1, CT45A6, CTDSPL2, CTH, CUL3, CUL5, CWC25, CWF19L2, CXCL11, CXCR3, CYCS, CYLD, CYP2C18, CYP2C8, CYP2U1, CYP3A43, CYSRT1, CYTH3, DAD1, DAP3, DARS1, DAXX, DBF4, DBP, DBR1, DBT, DCAF4L1, DCK, DDB1, DDI1, DDT, DDTL, DDX20, DDX23, DDX24, DDX39B, DDX49, DDX59, DEFB107B, DET1, DHDDS, DHFR, DHPS, DHX33, DHX37, DICER1, DIP2A, DIPK1B, DIRAS2, DKK4, DLGAP2, DMPK, DMWD, DMXL1, DNAI2, DNAJA1, DNAJA3, DNAJB1, DNAJB13, DNAJC13, DNAJC21, DNAJC7, DNAJC8, DNAJC9, DNAL4, DNASE1L2, DNMT1, DOK7, DOLK, DPP4, DR1, DRAP1, DROSHA, DSTN, DTWD1, DTX3, DUSP28, DUSP6, DYNC1I2, DYNC2I2, DYRK2, DYRK3, E2F3, E2F6, EAPP, EARS2, EBF1, EBF3, ECI2, ECPAS, ECT2, EEF1A1, EEF1AKMT2, EFCAB11, EGFLAM, EHF, EID3, EIF1, EIF1AD, EIF1AY, EIF2B2, EIF2B3, EIF2B4, EIF2B5, EIF2D, EIF2S1, EIF2S2, EIF2S3, EIF3A, EIF3D, EIF3F, EIF3G, EIF4A3, EIF5B, ELF5, ELP3, EME1, EMG1, ENTPD2, EP300, EPB41L3, EPPIN, EPSTI1, ERAL1, ERCC1, ERCC6L2, ERLN, ETFRF1, EVI2B, EVI5, EWSR1, EXOC3, EXOSC10, EXOSC2, EXOSC4, EXOSC6, F2RL3, FAAP24, FABP2, FABP6, FAH, FAM110C, FAM156A, FAM227A, FANCB, FANCF, FANCM, FAU, FAXDC2, FBL, FBXL18, FBXL5, FCRL2, FDPS, FDX2, FERMT2, FGD4, FGF14, FKBP1A, FKBP5, FKBPL, FLCN, FNDC5, FNDC9, FNIP1, FOLH1, FOSB, FOXD4L4, FOXK1, FOXN2, FOXRED2, FPR2, FRG1, FRG2C, FSCN3, FTH1, GABPA, GADD45GIP1, GAGE12H, GALK2, GALNT15, GALP, GANAB, GAP43, GAPDH, GAS2L1, GAST, GATA2, GATAD2B, GCN1, GDF1, GEMIN2, GEMIN5, GEMIN8, GEN1, GET1, GET4, GFER, GFM1, GGA2, GGACT, GGNBP2, GGPS1, GGT5, GID8, GIMAP8, GLCCI1, GLG1, GLIPR2, GLT8D1, GMNN, GNG10, GNL2, GOLGA6L1, GPALPP1, GPN2, GPR146, GPR6, GPR82, GRAMD1A, GRB14, GRIN2D, GTF2A1L, GTF2H1, GTF2H2C, GTF3C5, GTF3C6, GUCY2C, H1-1, H1-6, H2AC13, H2AX, H2BC12, H2BC13, H2BC3, H2BW1, H3C13, H3C6, HAPSTR1, HAUS4, HAUS5, HCCS, HEATR6, HELZ, HHATL, HID1, HIVEP3, HMBOX1, HMBS, HMCES, HMGB1, HMGB2, HMGXB4, HMHB1, HNRNPA1, HNRNPDL, HNRNPH1, HOMER3, HORMAD2, HOXA1, HOXB9, HOXC6, HOXD8, HSCB, HSD17B10, HSF2, HSPA1A, HSPA1B, HSPA4L, HSPA8, HSPD1, HSPE1, HYLS1, HYPK, IARS1, IARS2, IBA57, IDH1, IFITM1, IFITM3, IFNA21, IFT38, IFT56, IFT88, IGF2BP3, IK, ILF3, IMP3, IMP4, IMPA1, INO80, INO80E, INSIG1, INSL4, INTS10, INTS12, INTS4, IPMK, IPO11, IQCJ, IRX4, ISCA1, ISCA2, ISCU, ISYNA1, ITGA7, ITGB1, ITPRIPL2, JADE1, JAG1, JDP2, JSRP1, KCND2, KCNH8, KCNJ4, KCNS3, KCP, KCTD20, KDM1A, KDM7A, KDM8, KEAP1, KIAA1586, KIF11, KIF18A, KIF24, KIF5A, KIF9, KIFAP3, KIFBP, KIRREL1, KLHL40, KLHL42, KLK10, KMT2C, KNG1, KNTC1, KPNA3, KPNA4, KPNB1, KRI1, KRT26, KRT4, KRT6A, KRTAP1-3, KRTAP10-12, KRTAP10-6, KRTAP17-1, KRTAP24-1, KRTAP4-12, KRTCAP2, L3HYPDH, LAMA1, LAMB1, LARS2, LATS1, LCNL1, LEMD3, LGALS7B, LGI4, LHB, LIMA1, LIMD2, LIN37, LIN52, LIN9, LINGO1, LIX1L, LMAN1L, LMBR1, LOC728392, LRFN3, LRPPRC, LRRC37A2, LRRC73, LRRC8D, LRTM3, LSM12, LSM5, LSM7, LSM8, LYSMD1, MAB21L4, MAD2L1BP, MAD2L2, MAG, MAGEB10, MAGEB4, MAGEC3, MAGI1, MALSU1, MAN2A2, MAP1LC3A, MAP1LC3B2, MAP2K7, MAP3K19, MAP3K4, MAP3K7, MAP3K8, MAPKAPK5, MARCKS, MARS2, MAST3, MATR3, MBIP, MBLAC2, MCAT, MCM3, MCM5, MCMBP, MCTP1, MDM2, MDM4, MED10, MED11, MED12L, MED14, MED19, MED29, MED30, MED4, MED6, MED8, MEIG1, MEMO1, MEN1, MEPE, MEST, METAP1, METTL2B, MFAP2, MGAT4D, MIA3, MIMS1, MIOS, MIS18A, MIS18BP1, MLF1, MMS19, MNAT1, MOB3C, MOB4, MOGAT1, MORF4L1, MORN1, MPP1, MPST, MPZL2, MRGBP, MRO, MRPL10, MRPL15, MRPL17, MRPL28, MRPL32, MRPL34, MRPL36, MRPL37, MRPL38, MRPL39, MRPL4, MRPL41, MRPL42, MRPL44, MRPL45, MRPL49, MRPL50, MRPL51, MRPL52, MRPL57, MRPL58, MRPS12, MRPS16, MRPS18A, MRPS18C, MRPS2, MRPS21, MRPS23, MRPS26, MRPS27, MRPS28, MRPS30, MRPS31, MRPS34, MRPS35, MRPS7, MRRF, MS4A13, MS4A6A, MSL1, MSN, MSTO1, MT1A, MTDH, MTERF3, MTERF4, MTFP1, MTHFSD, MTNAP1, MTPAP, MTPN, MTRES1, MTREX, MTRF1L, MUC12, MUC13, MYBBP1A, MYCBP2, MYCL, MYL10, MYL12A, MYLIP, MYO18A, MYO9B, MYPN, MYSM1, N4BP1, NAA30, NAA35, NAA38, NAA60, NAB1, NACA2, NAE1, NAIF1, NAMPT, NAPG, NARS1, NARS2, NAT10, NBAS, NBN, NCAPH2, NDOR1, NDUFA6, NDUFAF1, NDUFB10, NDUFB2, NDUFB8, NEK10, NELFB, NELFCD, NEMF, NF2, NFIB, NFKB2, NFXL1, NFYB, NFYC, NGRN, NHP2, NICOL1, NIFK, NKAIN4, NKX2-5, NLRP14, NMD3, NME1, NME3, NMT1, NMT2, NOA1, NOL10, NOL6, NOL7, NOLC1, NOM1, NOP10, NOP16, NOP58, NOPCHAP1, NOVA2, NPAS3, NPIPA1, NPIPA7, NPIPB6, NPY, NR2C2, NR4A1, NRCAM, NRF1, NRG1, NSA2, NSMCE1, NSMCE2, NSMCE3, NSMCE4A, NUDC, NUDCD2, NUP107, NUP85, NXNL1, NXNL2, NXT1, OGG1, OGN, OLFML2B, OLIG2, OPA1, OPRL1, OR10A7, OR10G7, OR2D3, OR2M5, OR2Z1, OR4F17, OR4F5, OR51V1, OR5K4, OR5T1, OR6C6, OR6C75, OR7G2, ORC3, ORC6, ORMDL3, OSBPL6, OSGEPL1, OTOF, OVCH2, OVOL2, OXA1L, OXSM, P2RY14, P3H3, PA2G4, PAIP1, PAK6, PAOX, PAPOLA, PAQR3, PARG, PARP12, PBLD, PCBP2, PCDH12, PCDHAC2, PCDHB14, PCDHB8, PCDHGA10, PCDHGA12, PCDHGA4, PCED1A, PCED1B, PCIF1, PDCD2, PDCD2L, PDE12, PDE5A, PDE8A, PDIK1L, PDPR, PEBP1, PELO, PELP1, PFDN2, PGA5, PHF3, PHF5A, PHIP, PHKG1, PIGF, PIN1, PINX1, PJA1, PJVK, PLA2G4F, PLAC1, PLAUR, PLEKHM2, PLGLB1, PLSCR2, PLXNB1, PMF1-BGLAP, PML, PMPCA, PNLIP, PNO1, PNPT1, POGK, POGZ, POLD1, POLD2, POLD3, POLE4, POLG2, POLR1C, POLR1D, POLR1H, POLR3H, POLRMT, POM121C, PON2, POP5, POP7, POT1, POTEG, POU2AF1, POU3F2, POU4F2, PPAN, PPIAL4C, PPIAL4D, PPM1D, PPP1R10, PPP1R15A, PPP1R15B, PPP1R21, PPP1R35, PPP1R8, PPP1R9A, PPP2CB, PPP2R5E, PPP4R3A, PPRC1, PRAME, PRAMEF15, PRAMEF20, PRC1, PRDM8, PRELID1, PRKCH, PRMT3, PROX1, PRP4K, PRPF6, PRR13, PRR7, PRSS22, PRSS48, PRY, PSIP1, PSMB11, PSMC1, PSMC6, PSMD11, PSMD12, PSMD3, PSMD4, PSMD5, PSMD7, PSMD9, PSMG2, PSPC1, PSRC1, PSTK, PTAFR, PTCD3, PTGES3, PTK2, PTP4A1, PTPMT1, PTPN14, PTPN23, PTPRC, PURA, PURG, PYHIN1, QDPR, RABEPK, RAD1, RAD21L1, RAD51, RAD51C, RAD51D, RAD54L2, RANBP10, RANBP9, RANGAP1, RAP2B, RAPGEF1, RARB, RARG, RARS1, RASSF8, RB1, RBBP4, RBBP8, RBCK1, RBFA, RBM15B, RBM48, RBMX, RBP7, RBSN, RCC1L, RCHY1, RCL1, RCN2, RCOR3, REG1A, RFC5, RFK, RGS4, RGS9, RHBDL2, RHOA, RILP, RIMKLB, RIMS2, RIN2, RIOK1, RIOX2, RIPK1, RMI1, RMP64, RNASE6, RNASEH2C, RNASEL, RNF13, RNF148, RNF31, ROM1, RPA1, RPA3, RPE, RPF1, RPL10A, RPL13, RPL15, RPL23, RPL27, RPL29, RPL30, RPL31, RPL36AL, RPL37, RPL39, RPL4, RPL7, RPL8, RPLP0, RPN1, RPN2, RPP21, RPP30, RPRD1B, RPRM, RPS10, RPS11, RPS12, RPS13, RPS15, RPS15A, RPS18, RPS19, RPS19BP1, RPS26, RPS6, RPS6KB1, RPS7, RPUSD3, RRM1, RRP15, RRP36, RRS1, RSL1D1, RSPH6A, RSRC2, RTEL1, RUVBL1, S100A10, S100A9, SAE1, SALL2, SAP18, SARS2, SASS6, SATL1, SBDS, SBF1, SBNO2, SCARB2, SDE2, SDR9C7, SEBOX, SEC11A, SEC61G, SEC62, SECISBP2, SECISBP2L, SEL1L, SEMA3B, SENP6, SEPTIN10, SEPTIN11, SEPTIN7, SERTAD1, SERTAD4, SETBP1, SF3A1, SF3B3, SF3B4, SFSWAP, SFTPA1, SGTB, SHOC2, SHOX, SHOX2, SIAH1, SIM1, SIPA1L1, SKA3, SKIC8, SKP2, SLC16A14, SLC24A5, SLC25A28, SLC25A3, SLC25A40, SLC25A45, SLC25A6, SLC30A10, SLC30A2, SLC35A1, SLC35B1, SLC35E4, SLC39A10, SLC39A3, SLC4A7, SLC6A11, SLC6A16, SLC7A6OS, SLCO2A1, SLF2, SLFN14, SLITRK3, SLTM, SLX4, SLX9, SMAD6, SMARCA2, SMARCD1, SMC2, SMC6, SMDT1, SMG6, SMIM13, SMIM20, SMIM24, SMPDL3B, SMURF1, SMYD2, SMYD4, SNAP25, SNRNP25, SNRNP40, SNRPA, SNX18, SOCS3, SOD2, SOX2, SOX5, SOX9, SP100, SPANXA2, SPATA31A1, SPATA31G1, SPC25, SPCS1, SPCS2, SPDL1, SPDYE1, SPDYE2, SPDYE5, SPDYE6, SPECC1, SPEM2, SPTBN4, SREK1, SRF, SRRM1, SSBP4, ST3GAL3, ST7, STAMBP, STARD4, STIL, STK17A, STK24, STK35, STK40, STOML1, STX10, STYK1, STYX, SULT1A4, SULT1E1, SUPT20H, SURF6, SV2B, SYF2, SYNRG, SYVN1, TAB1, TADA1, TAF10, TAF1C, TAMM41, TANGO6, TAPBP, TAS2R60, TAX1BP3, TBC1D13, TBC1D16, TBC1D3C, TBC1D3H, TBC1D3K, TBX2, TCEAL1, TCF12, TCF4, TCL1A, TCP10L, TCP11L1, TDRD3, TEDC1, TERT, TEX10, TEX44, TFB2M, TFCP2L1, TFDP1, TFG, TFR2, TFRC, THAP2, THAP6, THAP7, THAP9, THOC3, THOC5, TIA1, TIGAR, TIGD2, TIMM29, TIMMDC1, TINAGL1, TLCD2, TLCD3A, TMA7, TMEM130, TMEM175, TMEM176A, TMEM184B, TMEM209, TMEM230, TMEM267, TMEM39A, TMEM41B, TMEM42, TMEM79, TMEM8B, TMPRSS11F, TNFRSF13B, TOMM70, TOP2B, TOR1AIP1, TPGS2, TPH2, TPM3, TRAF2, TRAF3, TRAF7, TRAIP, TRIB2, TRIM16, TRIM24, TRIM27, TRIM39, TRIM49, TRMT10B, TRMT112, TRMT5, TRMT6, TRNT1, TRPC1, TRRAP, TRUB2, TSC2, TSEN2, TSEN34, TSHZ3, TSLIG1, TSLIG3B, TSPAN12, TSSK1B, TTC27, TTC29, TTC3, TTK, TUBB, TUBB2B, TUBD1, TUBG1, TUBGCP3, TUBGCP5, TXLNG, TXN, TXNL1, TXNL4B, TXNRD1, TYW3, UBALD1, UBE2C, UBE2D2, UBE2E1, UBE2E3, UBE2G2, UBE2L3, UBE2M, UBE2T, UBE3B, UBE3D, UBE4A, UBQLN1, UBTFL1, UBXN4, UCP1, UGT2A3, UGT3A1, UHRF1, UNC50, UPK3BL1, UQCC2, UQCC3, UQCRQ, UROD, USE1, USH2A, USHBP1, USP14, USP17L18, USP17L28, USP17L29, USP17L4, USP37, USP7, UTP18, UTP23, UTP3, UXT, VARS1, VARS2, VEZT, VGF, VMA12, VPS25, VPS33A, VPS33B, VPS41, VPS53, WAC, WARS1, WASF1, WBP2NL, WDHD1, WDR1, WDR12, WDR3, WDR33, WDR35, WDR38, WDR43, WDR47, WDR53, WDR73, WDR74, WDR77, WEE1, XAGE1B, XKR3, XRCC2, XRCC3, XRCC5, YARS1, YARS2, YBEY, YIF1A, YKT6, YPEL1, ZBTB10, ZBTB47, ZC2HC1A, ZC3H4, ZC3H7A, ZCCHC8, ZCCHC9, ZDHHC12, ZDHHC5, ZDHHC8, ZEB1, ZFAND4, ZFYVE26, ZNF200, ZNF211, ZNF212, ZNF217, ZNF234, ZNF235, ZNF277, ZNF318, ZNF425, ZNF474, ZNF492, ZNF503, ZNF526, ZNF540, ZNF574, ZNF575, ZNF587B, ZNF592, ZNF616, ZNF622, ZNF626, ZNF638, ZNF648, ZNF649, ZNF687, ZNF695, ZNF75D, ZNF766, ZNF777, ZNF789, ZNF835, ZNF84, ZNG1E, ZNG1F, ZNHIT1, ZNHIT3, ZNRF1, ZPBP2, ZPR1, ZSCAN10, ZSCAN26, ZSCAN32, ZYX
